Source: Rummagene, which extracts columns of genes from supplementary tables. Genes are given as human symbols even where the study used another organism, and not in the table's order.

Genes (19): COL1A2, COMP, COL10A1, FNDC1, SULF1, SFRP2, FXYD2, COL3A1, MXRA5, COL11A1, ELFN1, COL1A1, LRRC15, GNAS, ASPN, CTHRC1, SFRP4, GNB1, GNG2
Column: 12885_2025_14924_MOESM4_ESM.xlsx-Sheet1-Unnamed_0

Paper: PMC12532397
